Gene lists read by software from the paper's tables and supplementary files (Rummagene). Names were converted to human gene symbols, whatever the organism studied; row order is not kept.

Genes (15): CARD11, IKBKE, IL3, MAP2K6, MAPK1, MAPK3, PELI2, PGR, PIK3R1, PLCG1, PRKCA, TLR5, TNFRSF13B, TRAF2, TRAF5
Column: v1.xml-Table_1-Gene; v2.xml-Table_1-Gene

Paper: PMC4082406
